Source: Rummagene, which extracts columns of genes from supplementary tables. Genes are given as human symbols even where the study used another organism, and not in the table's order.

Genes (83): APC BRMS1 CCL7 CD44 CD82 CDH1 CDH11 CDH6 CDKN2A CHD4 COL4A2 CST7 CTBP1 CTNNA1 CTSK CTSL CXCL12 CXCR2 CXCR4 DENR EPHB2 ETV4 EWSR1 FGFR4 FLT4 FN1 FXYD5 GNRH1 HGF HPSE HRAS HTATIP2 IGF1 IL18 IL1B ITGA7 ITGB3 KISS1 KISS1R KRAS MCAM MDM2 MET METAP2 MGAT5 MMP10 MMP11 MMP13 MMP2 MMP3 MMP7 MMP9 MTA1 MTSS1 MYC MYCL NF2 NME1 NME2 NME4 NR4A3 PLAUR PNN PTEN RB1 RORB RPSA SET SMAD2 SMAD4 SRC SSTR2 SYK TCF20 TGFB1 TIMP2 TIMP3 TIMP4 TNFSF10 TP53 TRPM1 TSHR VEGFA
Column: cddiscovery201739-s1.docx-2-Gene_Symbol
Caption: found to be 356.46 pg/mg, whereas extracellular BMP-2 concentration was 499.59 pg/mg (Figure 1Ac, **Supplementary Table S1**)  Click here for additional data file

Paper: PMC5511860
